Paper: PMC4900586
Source: Rummagene, which extracts columns of genes from supplementary tables. Genes are given as human symbols even where the study used another organism, and not in the table's order.

Column: pone.0156582.s001.xlsx-Up_regulated_genes-Gene_Symbol
Caption: average fold- change of the gene across all the data sets were summarized in **S1 Table**  Combined P values across the 5 datasets by BRB array tools.(XLSX)  Click here for additional data file
Genes (192): ABCA12, ACP5, ACTL6A, ADAM12, ADORA2B, AGRN, AIM2, APOL1, APP, ATAD2, AURKA, BIRC5, BNC1, BST2, C12orf75, CA2, CCL20, CCNB1, CCNE1, CDC20, CDC45, CDCA5, CDH3, CDKN2A, CDKN3, CEBPB, CENPA, CENPE, CEP55, CHST15, COL11A1, COL16A1, COL22A1, COL4A1, COL4A2, COL4A5, COL4A6, COL7A1, CTSC, CXCL1, CXCL10, CXCL11, CXCL13, CXCL8, CYP27B1, DCBLD1, DDIT4, DKK1, DLGAP5, DSG2, EFNA1, ELF4, F2RL1, FAT1, FOSL1, FOXM1, FST, FZD6, GBP1, GBP5, GGH, GJA1, GNLY, GRP, GSDME, H2BC12, H2BC5, HAS3, HIF1A, HMMR, HOXB7, HOXC4, HOXC6, HOXD10, IFI27, IFI30, IFI35, IFI44, IFI44L, IFI6, IFIT1, IFIT3, IRF6, IRF7, IRS1, IRX2, ISG15, ITGA2, ITGA3, ITGA6, ITGB4, KDELR3, KIF14, KIF23, KIF2C, KPNA2, KRT17, KRT75, LAMB3, LAMC2, LAMP3, LAPTM4B, LGALS3BP, LPCAT1, MARCKSL1, MCM4, MICB, MMP1, MMP10, MMP11, MMP12, MMP13, MMP3, MMP7, MMP9, MSN, MUCL1, MYH9, MYO10, MYO1B, NCAPD2, NCBP2, NFE2L3, NMB, NRG1, NRIP3, NUP155, OAS1, OASL, ODC1, OSMR, PARP12, PCDH17, PDIA5, PDPN, PHLDB2, PLA2G7, PLAU, PLAUR, PLEK2, PLK1, POSTN, PRNP, PTGS2, PTHLH, PTK7, PTPRZ1, PXDN, PYGL, RAC2, RBP1, RDH16, RFC4, RGS20, RHPN2, RRAS2, RSAD2, S100A7A, SCG5, SCRN1, SDC4, SEMA3C, SERPINE1, SLC16A3, SLC20A1, SLC7A5, SLC7A8, SNAI2, SPAG5, SPP1, STAT1, STC2, STIL, TAP1, TFRC, TGFBI, TLR2, TMSB10, TNC, TNFAIP3, TOP2A, TPX2, TRIP13, UBE2C, UBE2L6, WARS1, WDR54, XAF1, XPR1, ZIC2, ZNF114, ZWINT

Column: pone.0156582.s001.xlsx-Down_regulated_genes-Gene_Symbol
Caption: average fold- change of the gene across all the data sets were summarized in **S1 Table**  Combined P values across the 5 datasets by BRB array tools.(XLSX)  Click here for additional data file
Genes (241): A2ML1, ABCA8, ABI3BP, ABLIM3, ACAA2, ACACB, ACAT1, ACKR1, ACOX2, ACP3, ACTA1, ADCY4, ADIRF, AIF1L, ALDH3A2, ALOX12, AMOT, ANG, ANK2, ANKRD6, AOX1, APOBEC2, APOD, ATOSA, ATP1A2, ATP6V0A4, BARX2, BEX4, BNIPL, BOC, C1orf116, C1orf21, CA3, CAB39L, CAPN3, CASQ2, CAV3, CBX7, CCL23, CCNG1, CDO1, CEACAM5, CEACAM7, CES2, CFD, CFH, CGNL1, CILP, CIRBP, CLDN8, CLEC3B, COBL, COMP, COX7A1, COXFA4L3, CPEB3, CRACDL, CRCT1, CRISP3, CRNN, CRYAB, CSTB, CXCL12, CYP2E1, CYP2J2, CYP3A5, CYP4F12, DCLK1, DEPTOR, DIO2, DNASE1L3, DPT, EBF1, ECM1, EDNRB, EFHD1, EMP1, ENDOU, ENO3, ENTREP1, EPHX2, EPS8L1, ETFDH, EYA2, FAM107A, FAM149A, FAM171A1, FAM3B, FAM3D, FGL2, FHL1, FLG, FMO2, FMO3, FRZB, FUT3, GALNT16, GAS7, GBP6, GCNT3, GCOM1, GDF10, GDPD3, GHR, GIMAP6, GNG11, GPD1L, GPX3, GSTM5, GYPC, HADH, HLF, HOPX, HPGD, HSPB8, ID4, IGFBP5, IL17D, ITM2A, JAM2, KAT2B, KRT13, KRT4, KRT78, LAMB4, LDB2, LDB3, LDOC1, LIMCH1, LMO2, LPIN1, LPL, MAL, MALL, MAMDC2, MAN1C1, MB, ME3, MEF2C, MEIS1, MFAP4, MGLL, MGP, MGST2, MMRN1, MSRA, MYBPC1, MYH11, MYH2, MYH7, MYL1, MYL11, MYL5, MYO5C, MYOM1, MYOM2, NEB, NFIX, NKX2-3, NNAT, NOSTRIN, NR2F2, NUCB2, OLFML1, PAMR1, PARM1, PAX9, PBX1, PDK4, PEG3, PENK, PGAM2, PGM5, PITX2, PKIA, PLAC9, PLAGL1, PLN, PLPP3, PPARG, PPL, PPP1R1A, PPP1R3C, PRSS3, PSCA, PTN, RBP7, RCAN2, RECK, RGS5, RHCG, RNASE4, RRAGD, SASH1, SCARA5, SCEL, SCNN1B, SELENBP1, SERPINA5, SESN1, SFRP1, SGCG, SH3BGRL2, SHE, SHROOM3, SIM2, SLC16A6, SLC24A3, SLC25A4, SLC7A2, SLITRK5, SLN, SLURP1, SORBS2, SPARCL1, SPINK5, SPINK7, SPRR3, SPRY2, STN1, SYNGR1, TCEAL2, TF, TGFBR3, TGM3, THBS4, TLE2, TMEM47, TMOD1, TMPRSS11B, TMT1A, TNMD, TNNC2, TNNI2, TP53INP2, TRIP10, TSPAN7, TXNIP, UBL3, ZNF415, ZNF423

Column: pone.0156582.s002.xls-INMEX_result_effectsize_4-Name
Caption: regulated and top 30 down regulated are shown in Tables 3 and 4. The **S2 Table**  INMEX meta-analysis based on Combined Effect size and corresponding P values.(XLS)  Click here for additional data file
Genes (2391): AADAC, AATF, ABAT, ABCA12, ABCA3, ABCA4, ABCA5, ABCA6, ABCA8, ABCB1, ABCB10, ABCB4, ABCC1, ABCC8, ABCD3, ABCE1, ABCG1, ABCG2, ABHD14A, ABHD2, ABHD5, ABL2, ABLIM1, ABLIM3, ACAA1, ACAA2, ACACB, ACADL, ACADM, ACADSB, ACADVL, ACAT1, ACHE, ACKR1, ACKR3, ACLY, ACO2, ACOT7, ACOX2, ACP2, ACP3, ACP5, ACSL1, ACSL3, ACSM3, ACTL6A, ACTN1, ACTR1B, ACTR2, ACVR1, ACVR2A, ACVRL1, ACYP2, ADA, ADAM10, ADAM12, ADAM15, ADAM17, ADAM19, ADAM23, ADAM8, ADAM9, ADAR, ADCY6, ADCY9, ADGRE1, ADGRE2, ADGRG2, ADGRG6, ADGRL2, ADH1B, ADIRF, ADM, ADORA2B, ADRM1, AEBP1, AFAP1, AFP, AGFG1, AGFG2, AGO2, AGPS, AGRN, AHDC1, AHNAK, AHR, AHSA1, AIM2, AK2, AKAP12, AKAP13, ALDH1A1, ALDH1A2, ALDH1A3, ALDH2, ALDH3A1, ALDH3A2, ALDH4A1, ALDH6A1, ALDH9A1, ALG13, ALG3, ALMS1, ALOX12, ALOX15, AMFR, AMIGO2, AMOT, AMPD2, AMT, ANG, ANGPT2, ANGPTL7, ANK1, ANK2, ANK3, ANKMY2, ANKRD12, ANKRD26, ANKRD46, ANKRD6, ANP32B, ANP32E, ANXA11, ANXA9, AOC3, AOPEP, AOX1, AP1S1, AP2B1, APBA2, APCS, APEX2, APLP2, APOBEC3B, APOC1, APOD, APOE, APOL1, APOM, APOOL, APP, AQP1, AQP4, AQP7, AR, ARB2A, ARFGAP3, ARFRP1, ARHGAP22, ARHGDIA, ARHGEF15, ARHGEF7, ARID4A, ARID5B, ARIH2, ARK2N, ARL6IP5, ARNT, ARSF, ARTN, ASAH1, ASB9, ASCC3, ASCL2, ASIC2, ASPA, ASPH, ASPHD1, ATG13, ATG2A, ATG4A, ATIC, ATP1A1, ATP1A2, ATP1A3, ATP1B2, ATP1B3, ATP2B1, ATP2C1, ATP5F1A, ATP5F1C, ATP5F1D, ATP5MC1, ATP5MC2, ATP5MC3, ATP5ME, ATP5MG, ATP5PB, ATP5PF, ATP5PO, ATP6V0B, ATP6V1C1, ATP7A, ATP9B, ATRN, ATRX, ATXN1, AURKA, AURKB, AVL9, B2M, B4GALNT1, B4GALT4, BABAM2, BACH1, BARX2, BASP1, BBX, BCAR3, BCAS1, BCAT1, BCKDHA, BCKDHB, BCL2A1, BCLAF1, BCR, BCS1L, BEST1, BEX4, BGN, BICD1, BID, BIK, BIRC2, BIRC5, BLM, BLOC1S1, BLTP2, BLVRB, BMAL1, BMERB1, BMP1, BMP2K, BMP4, BMS1, BNC1, BRAP, BRCA1, BRCA2, BRD2, BRMS1, BSG, BST2, BTAF1, BTD, BTF3, BTG1, BTN3A2, BTN3A3, BUB1, BUB1B, BUB3, BUD31, C1QB, C1orf21, C3AR1, C5orf15, C6, C6orf62, C7, CA11, CA2, CA5B, CA9, CACNA1B, CACNA1S, CACNA2D2, CACNB4, CADM1, CALCOCO1, CALCOCO2, CALD1, CALR, CAMSAP1, CAND1, CAND2, CANX, CAP2, CAPG, CAPN3, CAPN5, CAPRIN1, CAPZA2, CARS1, CASK, CASP6, CASP7, CASP8, CASP9, CASQ2, CAST, CAT, CAV1, CAV2, CAV3, CBFB, CBLB, CBR4, CBS, CBX3, CBX5, CBX7, CCDC106, CCDC6, CCDC86, CCDC93, CCL11, CCL20, CCL23, CCN4, CCN5, CCN6, CCNA1, CCNA2, CCNB1, CCND1, CCNE1, CCNE2, CCNG1, CCNG2, CCNI, CCR1, CCS, CCSER2, CCT2, CCT3, CCT6A, CCT6B, CCT7, CD14, CD151, CD2BP2, CD302, CD34, CD38, CD80, CD86, CD93, CDC20, CDC23, CDC25B, CDC25C, CDC45, CDC5L, CDC6, CDC7, CDH11, CDH16, CDH19, CDH22, CDH3, CDH5, CDH6, CDK1, CDK14, CDK17, CDK2, CDK2AP2, CDK4, CDK9, CDKN1A, CDKN1B, CDKN2A, CDKN2C, CDKN3, CDO1, CDS2, CDSN, CDT1, CDV3, CEACAM1, CEACAM5, CEACAM6, CEACAM7, CEBPB, CELA2A, CELF2, CENPA, CENPC, CENPE, CENPF, CENPI, CEP135, CEP152, CEP290, CEP350, CEP43, CEP68, CFD, CFDP1, CFH, CFL1, CFP, CGGBP1, CGRRF1, CHAD, CHAF1A, CHD4, CHD9, CHEK1, CHI3L1, CHMP2A, CHRD, CHRNA5, CHST1, CHST15, CHST2, CHST3, CIB1, CILP, CIRBP, CIRSR, CIT, CITED2, CKAP4, CKS2, CLASP2, CLDN10, CLDN5, CLDN7, CLDN8, CLEC3B, CLGN, CLIC1, CLIC4, CLIC5, CLINT1, CLIP2, CLOCK, CLSTN1, CLU, CMA1, CMKLR1, CMTR1, CNGB1, CNIH1, CNIH3, CNPPD1, CNPY2, CNPY3, CNTNAP2, COASY, COBL, COL10A1, COL11A1, COL13A1, COL14A1, COL16A1, COL17A1, COL1A1, COL1A2, COL3A1, COL4A1, COL4A2, COL4A5, COL4A6, COL5A2, COL6A2, COL6A3, COL7A1, COL9A2, COPS8, COQ2, CORO2A, CORO2B, COX5A, COX5B, COX6A2, COX6B1, COX7A1, COX7B, COX7C, COX8A, CP, CPE, CPEB3, CPSF1, CRACDL, CRADD, CRELD1, CRIP1, CRISP3, CRK, CRTAP, CRY1, CRY2, CRYAB, CRYM, CSNK1A1, CSNK1G2, CSNK2A1, CSPG4, CSRP1, CST3, CTDSPL, CTNNAL1, CTNS, CTPS1, CTSA, CTSC, CTSD, CTSL, CTSZ, CUL3, CUX1, CX3CR1, CXCL1, CXCL10, CXCL11, CXCL12, CXCL13, CXCL8, CXCL9, CXCR2, CYB5A, CYB5B, CYBA, CYP11A1, CYP1A1, CYP1B1, CYP21A2, CYP24A1, CYP27A1, CYP27B1, CYP2C18, CYP2C19, CYP2C9, CYP2E1, CYP2J2, CYP3A4, CYP3A5, CYP4F11, CYP4F12, CYRIA, DACH1, DAG1, DBF4, DBI, DBN1, DCAF11, DCLK1, DCT, DCTN3, DDAH1, DDAH2, DDIT4, DDOST, DDR2, DDX27, DDX39A, DDX46, DDX52, DECR1, DEK, DELE1, DFFA, DGUOK, DHCR7, DHRS12, DHRS3, DHX30, DHX38, DHX57, DHX8, DHX9, DIAPH1, DIAPH2, DIO2, DIO3, DKC1, DKK1, DKK4, DLAT, DLD, DLG2, DLGAP1, DLGAP5, DLK1, DMAC2L, DMTN, DMXL2, DNAH17, DNAJA1, DNAJA2, DNAJB1, DNAJC2, DNAJC3, DNAJC8, DNALI1, DNASE1L2, DNASE2, DNM1L, DNMT1, DOCK3, DOK5, DPH2, DPM2, DPT, DR1, DRC4, DSC1, DSG2, DTYMK, DUSP1, DUSP10, DUSP4, DUSP5, DUSP6, DYRK3, DZIP1, E2F3, EBNA1BP2, ECH1, ECHS1, ECI1, ECM1, ECM2, ECPAS, EDN3, EDNRB, EEF1A2, EEF2, EFCAB14, EFEMP1, EFHD1, EFNA1, EFNA3, EFR3A, EGF, EHD1, EHHADH, EID1, EIF1, EIF1B, EIF2B2, EIF2B4, EIF2S1, EIF3B, EIF3K, EIF4EBP2, EIF4G1, EIF4G3, EIF5, ELF2, ELF4, ELK4, ELL, ELN, ELOVL6, ELP1, EMG1, EMID1, EML3, EMP1, EMP3, EN2, ENDOU, ENO1, ENO2, ENOX2, ENPP4, ENTREP1, EPB41L3, EPCAM, EPHA3, EPHB2, EPHB4, EPHB6, EPHX1, EPHX2, EPM2AIP1, EPN2, EPS15, EPS8, ERBB2, ERBB3, ERF, ESD, ESM1, ESPL1, ESYT1, ETFB, ETFDH, ETV4, ETV6, EWSR1, EXO1, EXOG, EXOSC2, EXT1, EXTL1, EXTL3, EYA1, EYA2, EYA4, EZH1, F10, F2R, F2RL1, F3, FADD, FADS1, FAM107A, FAM120A, FAM149A, FAM171A1, FAM50A, FAM8A1, FANCC, FANCG, FANCI, FAP, FARSA, FASTKD2, FAT1, FAT2, FBLN1, FBLN2, FBLN5, FBN2, FBP2, FBXL2, FBXL5, FBXL7, FCER1G, FCGRT, FDFT1, FEN1, FEZ1, FGF18, FGF2, FGF7, FGL2, FH, FHIT, FHL1, FHL2, FIBP, FIG4, FKBP1B, FLAD1, FLG, FLNA, FLRT2, FLT3LG, FMO2, FMO3, FN1, FNBP1L, FNBP4, FOLR2, FOLR3, FOSL1, FOXA1, FOXK2, FOXM1, FOXN2, FOXN3, FOXO1, FOXO3, FOXO4, FPGS, FRMPD1, FRY, FRYL, FRZB, FSCN1, FST, FSTL3, FTL, FTSJ1, FUBP1, FUBP3, FUCA1, FURIN, FUS, FUT3, FUT6, FXYD1, FXYD3, FYB1, FZD2, G3BP1, GAB1, GABARAPL2, GABPB1, GABRE, GALK2, GALNT10, GALNT2, GALR3, GAMT, GARRE1, GART, GAS6, GAS7, GAST, GATA3, GATD3, GATM, GBE1, GBF1, GBP1, GCAT, GCHFR, GCKR, GDF10, GEMIN2, GFPT1, GGCT, GHITM, GHR, GINS1, GIPC1, GJA4, GLB1, GLB1L2, GLCE, GLDC, GLI3, GLIPR1, GLUL, GMDS, GMFB, GMPR, GNA12, GNA13, GNAI1, GNAS, GNB1, GNB2, GNB5, GNE, GNG11, GNG7, GNGT1, GNPAT, GNPDA1, GNS, GOLGA4, GORASP1, GOSR2, GPAA1, GPC3, GPD1, GPD1L, GPNMB, GPR107, GPR137B, GPR176, GPR19, GPRC5B, GPS2, GPX3, GRB14, GREM1, GRHPR, GRIA3, GRIN2C, GRIN2D, GRK5, GSDME, GSK3B, GSN, GSTM3, GSTM5, GSTO1, GTF2H1, GTF2H4, GTF3A, GUCY2C, GULP1, GYS2, H2AC11, H2AC17, H2AC8, H2AX, H2BC12, H2BC5, HAAO, HABP2, HACD2, HADH, HADHB, HAGH, HAS2, HAX1, HBP1, HCK, HDAC1, HDAC4, HDAC5, HDDC2, HDGFL3, HEBP2, HES1, HEXA, HEXIM1, HGS, HIC2, HIF1A, HIP1, HK2, HLA-A, HLA-F, HLF, HLTF, HMBS, HMGA1, HMGA2, HMGB3, HMGCS2, HMMR, HNMT, HNRNPDL, HNRNPK, HOMER3, HOPX, HOXA1, HOXA10, HOXA5, HOXB3, HOXB7, HOXC4, HOXC6, HOXD10, HOXD9, HPGD, HPRT1, HPS1, HPS5, HS3ST1, HSD17B4, HSD17B6, HSD17B8, HSDL2, HSF2BP, HSP90AA1, HSP90B1, HSPA12A, HSPA13, HSPA1L, HSPA5, HSPB2, HSPB6, HSPBP1, HSPE1, HTATIP2, HTRA2, HYOU1, IARS1, ICA1, ICAM5, ICOSLG, ID4, IDI1, IDO1, IFI16, IFI27, IFI30, IFI35, IFI44, IFI44L, IFI6, IFIT1, IFIT2, IFIT3, IFITM1, IFNAR2, IGBP1, IGF1, IGF1R, IGF2BP3, IGFALS, IGFBP3, IGFBP5, IGSF1, IGSF6, IHH, IK, IKBKB, IL11, IL11RA, IL12RB2, IL1B, IL1RAP, IL24, IL27RA, IL4R, IL6ST, IL7R, IMP4, IMPDH1, IMPDH2, INHBA, INPP4B, INPP5F, INTS1, INVS, IQCB1, IQSEC1, IRAK1, IRF1, IRF3, IRF6, IRF7, IRF9, IRS1, ISCU, ISG15, ISG20, ISG20L2, ITGA2, ITGA3, ITGA5, ITGA6, ITGA7, ITGAV, ITGB4, ITGB6, ITGBL1, ITM2A, ITPA, ITPR2, ITPR3, ITPRID2, ITSN1, IVNS1ABP, JAG2, JAK1, JAM3, JOSD1, JRKL, JTB, JUND, KALRN, KANK1, KANK3, KAT2B, KAT6A, KAZALD1, KAZN, KBTBD11, KCNAB1, KCNB1, KCNJ15, KCNJ2, KCTD12, KDELR1, KDELR2, KDELR3, KDM1A, KDM3B, KDM4A, KDM5A, KDR, KEL, KHDRBS3, KHSRP, KIAA0040, KIAA0232, KIAA0930, KIAA1549L, KIF14, KIF1C, KIF23, KIF2A, KIF2C, KIF3A, KIF3B, KIF5B, KIFC3, KL, KLF10, KLF4, KLF9, KLK13, KLKB1, KNOP1, KPNA2, KPNA5, KRT13, KRT14, KRT17, KRT19, KRT2, KRT32, KRT33B, KRT4, KRT75, KRT76, KTN1, KYNU, L3MBTL1, LAIR2, LAMA3, LAMB1, LAMB2, LAMB3, LAMB4, LAMC2, LAMP3, LAMTOR5, LANCL1, LAPTM4B, LARP4, LARP4B, LASP1, LBP, LCAT, LDAF1, LDB2, LDB3, LDLR, LDOC1, LEF1, LEPR, LETMD1, LGALS1, LGALS3BP, LGALS8, LGI1, LGMN, LHX1, LIG3, LIG4, LILRB4, LIMCH1, LIMK1, LIMK2, LIMS1, LIPE, LITAF, LLGL2, LMNB1, LMNB2, LMO1, LMO2, LMO3, LMO4, LMO7, LMOD1, LOX, LOXL1, LOXL2, LPAR2, LPCAT1, LPGAT1, LPIN1, LPL, LRIG1, LRP10, LRP8, LRRC15, LRRC42, LSM2, LSM3, LSM5, LSP1, LSR, LSS, LTA4H, LTBP1, LTBP4, LUM, LY6E, LY6G6C, LYN, LYPD1, LYPLA1, LYRM1, LYRM9, LYZL6, LZTR1, M6PR, MAB21L1, MACF1, MACIR, MAD1L1, MAD2L1, MAD2L1BP, MAGEA10, MAGEA11, MAGEA4, MAGED1, MAGI1, MAGI2, MAL, MAN1C1, MAN2A2, MAN2B1, MAOA, MAOB, MAP3K11, MAP3K13, MAP3K3, MAP3K7, MAP4K2, MAPK3, MAPKAP1, MAPKAPK3, MAPKAPK5, MAPRE1, MAPRE2, MAPT, MARCHF2, MARCKS, MARCKSL1, MARK3, MATN2, MAU2, MBP, MBTPS1, MCL1, MCM3, MCM4, MCM5, MCM7, MDC1, MDFIC, MDH1, MDK, ME3, MEA1, MECOM, MED1, MED6, MEF2D, MEGF9, MEIS1, MEIS2, MELK, MEOX2, MET, METTL13, MFAP2, MFAP4, MFHAS1, MGAT1, MGAT2, MGAT3, MGLL, MGMT, MGP, MGST2, MGST3, MICB, MID2, MINPP1, MISP, MITF, MKI67, MKNK2, MLANA, MLH1, MMD, MMP1, MMP10, MMP11, MMP12, MMP13, MMP3, MMP7, MMP9, MMRN1, MNAT1, MOAP1, MOGS, MORC2, MPC2, MPHOSPH6, MPP1, MPRIP, MPZ, MPZL1, MRPL23, MRPL28, MRPL33, MRPS12, MRPS27, MRPS31, MSH2, MSH6, MSN, MSR1, MSX1, MSX2, MT2A, MTAP, MTERF1, MTERF4, MTF2, MTFR1, MTHFD2, MTM1, MTMR9, MTSS1, MTUS1, MVK, MX1, MX2, MXI1, MYB, MYBL2, MYDGF, MYEF2, MYF5, MYH10, MYH11, MYH9, MYL5, MYL6B, MYO10, MYO1A, MYO1B, MYO1E, MYO5A, MYOC, MYOF, MYOM1, MYOM2, MYRIP, MZF1, N4BP2L1, N4BP2L2, N4BP3, NAA10, NAAA, NADK, NAP1L1, NAP1L3, NAPG, NARS1, NAT9, NBN, NCAPD2, NCBP1, NCBP2, NCF2, NCOA1, NCOA3, NDC80, NDN, NDRG1, NDRG2, NDUFA1, NDUFA7, NDUFAF1, NDUFB3, NDUFB6, NDUFB7, NDUFC1, NDUFS1, NDUFS3, NDUFS4, NDUFS7, NEBL, NEDD8, NEDD9, NEFL, NEK2, NELFE, NELL2, NEMP1, NEU1, NF1, NFATC4, NFE2L3, NFIA, NFIB, NFIC, NFIX, NFKB1, NFKB2, NFKBIA, NFKBIE, NFKBIL1, NFYA, NID1, NINL, NIPSNAP2, NISCH, NKTR, NKX2-2, NLRP1, NMB, NME1, NMI, NMT1, NNAT, NOC2L, NOLC1, NONO, NOP2, NOP56, NOS1AP, NOVA1, NPAS2, NPC2, NPEPPS, NPM1, NPPA, NPRL2, NQO2, NR2F1, NR2F2, NR3C1, NR3C2, NRAS, NRG1, NRG2, NRP2, NSF, NT5E, NTRK3, NUCB2, NUDC, NUDT1, NUDT13, NUMB, NUP155, NUP160, NUP50, NUP58, NUP62, NXF1, NXT2, OARD1, OAS1, OAS2, OASL, OAT, OAZ1, OCA2, ODC1, ODF2, OIP5, OLFML1, OMD, ORC3, OSBPL1A, OSBPL3, OSMR, OSR2, OVGP1, OXA1L, OXCT1, OXSR1, P2RY6, P4HA1, P4HA2, PAFAH1B3, PAK1, PAK2, PALM, PAMR1, PANX1, PAQR4, PARD3, PARD6A, PARM1, PARN, PARP1, PAWR, PAX1, PAX9, PBX1, PC, PCBP1, PCBP4, PCCA, PCDH17, PCDH7, PCF11, PCK1, PCK2, PCM1, PCMT1, PCMTD2, PCNA, PCNT, PCNX1, PCSK2, PDCL, PDE1A, PDE2A, PDE5A, PDE6A, PDGFB, PDGFRA, PDGFRL, PDHB, PDHX, PDIA4, PDIA5, PDIA6, PDK1, PDK3, PDK4, PDLIM3, PDLIM5, PDPK1, PDPN, PDXK, PDZD2, PDZRN3, PEBP1, PEG3, PENK, PER1, PER2, PES1, PEX13, PEX14, PFAS, PFDN5, PFDN6, PFKFB4, PFN1, PGAM2, PGAP4, PGK1, PGM1, PGM5, PHC2, PHF2, PHGDH, PHIP, PHKA1, PHKB, PHLDA2, PHLPP1, PHOX2B, PHTF1, PHYH, PHYHIP, PI3, PI4K2A, PIAS1, PIEZO1, PIGO, PIK3C2B, PIK3CA, PIK3R1, PIK3R4, PIM1, PINK1, PISD, PITPNB, PITX1, PITX2, PKD1, PKD2, PKIA, PKM, PKNOX1, PLA2G2A, PLA2G5, PLA2G7, PLAG1, PLAGL1, PLAU, PLAUR, PLCE1, PLCG1, PLCG2, PLEC, PLEKHA6, PLEKHB1, PLEKHB2, PLK1, PLK4, PLLP, PLN, PLOD1, PLOD2, PLOD3, PLP1, PLPP1, PLPP2, PLPP3, PLS1, PLSCR1, PLXNC1, PMAIP1, PMEL, PML, PMM1, PMP22, PMPCB, PNISR, PNMT, PNO1, PNPLA2, PNPLA4, PNPLA6, PNRC1, PODXL, POLA2, POLB, POLD1, POLE3, POLR2D, POLR2G, POLR2H, POLR2I, POLR3F, POMC, PON2, POSTN, POU2AF1, POU6F1, PPARG, PPEF1, PPFIA1, PPFIA2, PPFIBP1, PPFIBP2, PPIB, PPIF, PPIG, PPIL6, PPL, PPM1D, PPM1G, PPOX, PPP1CA, PPP1CC, PPP1R15A, PPP1R1A, PPP1R3A, PPP1R3C, PPP1R7, PPP1R8, PPP2R2A, PPP2R5A, PPP3CB, PPP3CC, PPRC1, PPT1, PRAME, PRDM2, PRDX2, PRDX4, PRDX6, PRELP, PREP, PREPL, PRICKLE3, PRIM1, PRKAA1, PRKAA2, PRKDC, PRNP, PROC, PROCR, PRPF4, PRPF8, PRPH2, PRPSAP1, PRPSAP2, PRR3, PRRX1, PRSS23, PSCA, PSEN1, PSMA4, PSMA6, PSMB1, PSMB10, PSMB2, PSMB3, PSMB4, PSMB7, PSMB8, PSMB9, PSMC3, PSMC3IP, PSMC4, PSMD1, PSMD10, PSMD13, PSMD14, PSMD3, PTAFR, PTBP1, PTGDR, PTGER3, PTGIS, PTHLH, PTK2, PTK7, PTN, PTP4A1, PTPN12, PTPN14, PTPN2, PTPN3, PTPRB, PTPRH, PTPRM, PTPRZ1, PUF60, PUM2, PURA, PVR, PXDC1, PXDN, PYGB, PYGL, QDPR, QRICH1, R3HDM1, RAB11FIP2, RAB28, RAB29, RAB32, RAB5A, RAB5B, RAB5C, RABEPK, RAC2, RAD1, RAD21, RAD51AP1, RAD51B, RAD54L, RAD9A, RAF1, RAI14, RALGAPA1, RALGDS, RALGPS1, RAMP2, RAMP3, RANBP1, RANBP2, RANBP9, RANGAP1, RAP1A, RAPGEF3, RARG, RASA2, RBBP8, RBM14, RBM5, RBM6, RBMS2, RBMS3, RBP1, RBPMS, RCAN2, RCBTB2, RDH11, RDH16, RECK, RECQL, REEP1, REEP2, REEP5, REL, RELA, RELB, RELN, REM1, REPS2, RERE, RETREG1, REV3L, RFC2, RFC4, RFC5, RFTN1, RGN, RGS1, RGS19, RGS20, RGS3, RGS4, RGS5, RHBDD3, RHCE, RHOC, RIDA, RIF1, RIN2, RIPK2, RMND5A, RMND5B, RNASE4, RNASEH2A, RNF10, RNF103, RNF114, RNF126, RNF13, RNF19B, RNF24, RNGTT, RNPS1, ROM1, ROR1, ROR2, RORA, RORC, RPIA, RPL13, RPL14, RPL15, RPL22, RPL23, RPL31, RPL37A, RPL38, RPL39L, RPL4, RPL8, RPN1, RPN2, RPP40, RPRD2, RPS11, RPS14, RPS23, RPS6, RPS6KA1, RPS6KA2, RPS6KA4, RPS6KA5, RPUSD2, RRAGD, RRAS2, RRBP1, RRM1, RRM2, RRP7A, RRS1, RSAD2, RSBN1, RTCA, RUFY3, RUNDC3B, RUNX1, RUNX1T1, RUNX2, RUNX3, RUSC2, RUVBL1, RUVBL2, S100A2, S100A3, S100A4, SAC3D1, SALL2, SAMM50, SAP18, SARAF, SASH1, SAT1, SCEL, SCG5, SCGB1D2, SCML2, SCNN1A, SCNN1B, SCO2, SCRG1, SCRN1, SDC1, SDC4, SDHD, SDR39U1, SEC14L1, SEC14L2, SEC23A, SEC31B, SEC63, SECISBP2L, SEL1L3, SELENBP1, SELENOP, SELP, SEMA3F, SEMA4D, SENP5, SEPHS2, SEPTIN11, SEPTIN9, SERBP1, SERINC1, SERINC3, SERP1, SERPINA1, SERPINA5, SERPINB6, SERPINE1, SERPINE2, SERPINH1, SETBP1, SETX, SF3B2, SF3B4, SFPQ, SFRP1, SFXN3, SGCD, SGCG, SGSM2, SH2D2A, SH3BGRL, SH3GL3, SH3GLB1, SHANK2, SHC1, SHC3, SHMT1, SHMT2, SHOX2, SIAH1, SIK2, SIKE1, SIM2, SIRPA, SKAP2, SKIC2, SKIL, SKP1, SKP2, SLC11A1, SLC11A2, SLC12A4, SLC14A1, SLC16A1, SLC16A3, SLC16A6, SLC19A1, SLC1A1, SLC20A1, SLC22A5, SLC22A6, SLC25A1, SLC25A12, SLC25A13, SLC25A16, SLC25A20, SLC25A24, SLC25A26, SLC25A3, SLC25A4, SLC25A40, SLC25A44, SLC2A1, SLC30A1, SLC30A9, SLC31A1, SLC31A2, SLC33A1, SLC35A1, SLC35A2, SLC35A3, SLC36A1, SLC38A10, SLC38A6, SLC39A14, SLC39A6, SLC39A8, SLC3A2, SLC4A2, SLC4A7, SLC5A3, SLC6A4, SLC6A7, SLC75A1, SLC7A2, SLC7A5, SLC7A6, SLC7A7, SLC7A8, SLC9A8, SLCO1A2, SLIT2, SLITRK5, SLK, SMARCA5, SMARCC2, SMARCD3, SMARCE1, SMC2, SMG5, SMPDL3A, SMTN, SNAI2, SNAPC1, SNAPC2, SNAPC4, SNCA, SNRNP27, SNRPB, SNRPB2, SNRPC, SNTA1, SNW1, SNX13, SNX3, SOCS1, SOCS6, SOD1, SOD2, SOD3, SORBS2, SORBS3, SORL1, SORT1, SOX10, SOX4, SP100, SP110, SPAG5, SPAG7, SPARCL1, SPART, SPG11, SPINK5, SPOCK1, SPOUT1, SPP1, SPRY1, SPRY2, SQLE, SREK1, SRGAP2, SRP14, SRPK2, SRPK3, SRPX, SRSF10, SRSF5, SRSF7, SS18, SSB, SSBP2, SSPN, SSR2, SSTR3, SSUH2, ST3GAL4, ST3GAL5, STAT1, STAT2, STAT5B, STATH, STC1, STC2, STEAP1, STIL, STIM1, STIP1, STK10, STK17A, STK17B, STK3, STK39, STK4, STRN3, STX10, STX16, STX1A, STX2, STX4, STX6, STX7, SUCLG2, SULT1A1, SULT2B1, SUN1, SUN2, SUOX, SURF2, SUZ12, SVEP1, SVIL, SYNCRIP, SYNGR1, SZRD1, TACC1, TACC2, TADA2A, TAF12, TAF13, TAF1A, TAF1B, TAF5L, TAF9, TAGLN2, TAGLN3, TAP1, TAP2, TAPBP, TARBP2, TBC1D31, TBC1D8, TBC1D9B, TBL2, TBPL1, TCF12, TCF3, TCIRG1, TCP11L1, TCTA, TDO2, TDP2, TDRD3, TDRD7, TEC, TEK, TEP1, TERF1, TES, TF, TFAM, TFAP2B, TFEC, TFF1, TFF3, TFRC, TGFA, TGFBI, TGFBR1, TGFBR2, TGFBR3, TGIF1, TGIF2, TGM3, TGM5, THBS4, THEMIS2, THOC2, THOC5, THRA, THRB, TIMELESS, TIMP1, TIMP2, TIMP4, TJP1, TJP3, TK1, TLE2, TLK1, TLR2, TLR3, TLR5, TLX1, TM7SF2, TM9SF1, TM9SF2, TMC6, TMEM106C, TMEM123, TMEM158, TMEM184B, TMEM268, TMEM47, TMEM59, TMEM97, TMOD1, TMPO, TMPRSS2, TMSB10, TMT1A, TMX1, TMX4, TNC, TNFAIP1, TNFAIP3, TNFAIP6, TNFAIP8, TNFRSF10B, TNFRSF21, TNFRSF9, TNFSF10, TNFSF11, TNFSF12, TNFSF9, TNNI2, TNPO1, TNS2, TOB1, TOGARAM1, TOM1, TOMM34, TOP2B, TOPBP1, TOR1A, TOR1AIP1, TOR1B, TP63, TPD52L1, TPD52L2, TPM4, TPPP, TPST1, TPST2, TPX2, TRA2B, TRAF3, TRAF4, TRAK1, TRAK2, TRAPPC12, TRAPPC8, TRIB2, TRIL, TRIM21, TRIM27, TRIM33, TRIM37, TRIM52, TRIO, TRIOBP, TRIP10, TRIP13, TRMT1, TROAP, TRPC1, TRPC4AP, TRPV6, TSBP1, TSC22D1, TSC22D3, TSLIG3A, TSPAN3, TSPAN31, TSPAN6, TSPAN7, TSPAN8, TSPAN9, TSPOAP1, TSPYL5, TSR1, TST, TTF1, TTI1, TTK, TTLL12, TTLL3, TTLL5, TUBA1B, TUBA4A, TUBB2B, TUBB3, TXLNA, TXN2, TXNIP, TXNL1, TXNRD1, TYK2, TYMP, TYMS, TYR, TYRP1, UBAP2L, UBE2A, UBE2B, UBE2C, UBE2D2, UBE2L6, UBE2V2, UBE3C, UBL3, UBN1, UBR5, UBXN1, UFD1, UGP2, ULK1, UMPS, UNC13B, UPF3A, UPK1A, UQCRB, UQCRC1, UQCRC2, UQCRQ, URM1, USO1, USP10, USP19, USP2, USP4, USP46, USP7, USP9X, UTP14C, VAMP2, VASP, VAT1, VCL, VCP, VDAC3, VDR, VEGFC, VEGFD, VIM, VPS13A, VPS13B, VPS41, VPS52, VPS72, VPS8, VRK1, VRK2, VSIG4, WARS1, WASF3, WBP4, WDFY3, WDHD1, WDR13, WDR18, WDR7, WDTC1, WEE1, WNT2, WNT5A, WNT7A, WRN, WSB1, WTAP, XAF1, XDH, XIAP, XK, XPC, XPNPEP1, XPNPEP2, XPOT, XRCC3, XRCC4, YARS1, YBX3, YIF1A, YIPF3, YPEL1, YTHDC1, YTHDF3, YWHAH, YY1, ZBED4, ZBTB1, ZBTB16, ZBTB20, ZBTB25, ZC3HAV1, ZCCHC24, ZDHHC17, ZDHHC18, ZDHHC3, ZFAND5, ZFP36, ZFP36L1, ZFP69B, ZHX3, ZIC2, ZKSCAN4, ZMPSTE24, ZNF10, ZNF146, ZNF148, ZNF165, ZNF184, ZNF200, ZNF248, ZNF3, ZNF318, ZNF33B, ZNF354A, ZNF384, ZNF410, ZNF415, ZNF423, ZNF43, ZNF467, ZNF507, ZNF593, ZNF787, ZNF85, ZNRD2, ZSWIM8, ZWINT

Column: pone.0156582.s002.xls-INMEX_result_effectsize_4-Unnamed_7
Genes (62): AHNAK, BCL2A1, BMP1, CALD1, CAV2, CDH11, CDH16, CDH19, CDH22, COL10A1, COL11A1, COL13A1, COL14A1, COL16A1, COL17A1, COL1A1, COL1A2, COL3A1, COL4A1, COL4A2, COL4A5, COL4A6, COL5A2, COL6A2, COL7A1, COL9A2, CTNNAL1, FN1, GNG11, GSK3B, IGFBP3, ITGA2, ITGA3, ITGA5, ITGA6, ITGA7, ITGAV, ITGB6, ITGBL1, KRT19, MITF, MMP1, MMP10, MMP13, MMP3, MMP9, MSN, NEMP1, NUDT13, PDPN, SERPINE1, SNAI2, SOX10, SPARCL1, SPP1, STEAP1, TIMP1, TMEM106C, TMEM123, TMEM158, TMEM184B, TNC

Column: pone.0156582.s003.xlsx-Input_gene_list-Gene_symbol
Caption: for Molecular function enriched for metallopeptidase activity (GO: 0004222; adj P value = 2.55). **S3 Table**  Gene Ontology analysis using GENECODIS.(XLSX)  Click here for additional data file
Genes (433): A2ML1, ABCA12, ABCA8, ABI3BP, ABLIM3, ACAA2, ACACB, ACAT1, ACKR1, ACOX2, ACP3, ACP5, ACTA1, ACTL6A, ADAM12, ADCY4, ADIRF, ADORA2B, AGRN, AIF1L, AIM2, ALDH3A2, ALOX12, AMOT, ANG, ANK2, ANKRD6, AOX1, APOBEC2, APOD, APOL1, APP, ATAD2, ATOSA, ATP1A2, ATP6V0A4, AURKA, BARX2, BEX4, BIRC5, BNC1, BNIPL, BOC, BST2, C12orf75, C1orf116, C1orf21, CA2, CA3, CAB39L, CAPN3, CASQ2, CAV3, CBX7, CCL20, CCL23, CCNB1, CCNE1, CCNG1, CDC20, CDC45, CDCA5, CDH3, CDKN2A, CDKN3, CDO1, CEACAM5, CEACAM7, CEBPB, CENPA, CENPE, CEP55, CES2, CFD, CFH, CGNL1, CHST15, CILP, CIRBP, CLDN8, CLEC3B, COBL, COL11A1, COL16A1, COL22A1, COL4A1, COL4A2, COL4A5, COL4A6, COL7A1, COMP, COX7A1, COXFA4L3, CPEB3, CRACDL, CRCT1, CRISP3, CRNN, CRYAB, CSTB, CTSC, CXCL1, CXCL10, CXCL11, CXCL12, CXCL13, CXCL8, CYP27B1, CYP2E1, CYP2J2, CYP3A5, CYP4F12, DCBLD1, DCLK1, DDIT4, DEPTOR, DIO2, DKK1, DLGAP5, DNASE1L3, DPT, DSG2, EBF1, ECM1, EDNRB, EFHD1, EFNA1, ELF4, EMP1, ENDOU, ENO3, ENTREP1, EPHX2, EPS8L1, ETFDH, EYA2, F2RL1, FAM107A, FAM149A, FAM171A1, FAM3B, FAM3D, FAT1, FGL2, FHL1, FLG, FMO2, FMO3, FOSL1, FOXM1, FRZB, FST, FUT3, FZD6, GALNT16, GAS7, GBP1, GBP5, GBP6, GCNT3, GCOM1, GDF10, GDPD3, GGH, GHR, GIMAP6, GJA1, GNG11, GNLY, GPD1L, GPX3, GRP, GSDME, GSTM5, GYPC, H2BC12, H2BC5, HADH, HAS3, HIF1A, HLF, HMMR, HOPX, HOXB7, HOXC4, HOXC6, HOXD10, HPGD, HSPB8, ID4, IFI27, IFI30, IFI35, IFI44, IFI44L, IFI6, IFIT1, IFIT3, IGFBP5, IL17D, IRF6, IRF7, IRS1, IRX2, ISG15, ITGA2, ITGA3, ITGA6, ITGB4, ITM2A, JAM2, KAT2B, KDELR3, KIF14, KIF23, KIF2C, KPNA2, KRT13, KRT17, KRT4, KRT75, KRT78, LAMB3, LAMB4, LAMC2, LAMP3, LAPTM4B, LDB2, LDB3, LDOC1, LGALS3BP, LIMCH1, LMO2, LPCAT1, LPIN1, LPL, MAL, MALL, MAMDC2, MAN1C1, MARCKSL1, MB, MCM4, ME3, MEF2C, MEIS1, MFAP4, MGLL, MGP, MGST2, MICB, MMP1, MMP10, MMP11, MMP12, MMP13, MMP3, MMP7, MMP9, MMRN1, MSN, MSRA, MUCL1, MYBPC1, MYH11, MYH2, MYH7, MYH9, MYL1, MYL11, MYL5, MYO10, MYO1B, MYO5C, MYOM1, MYOM2, NCAPD2, NCBP2, NEB, NFE2L3, NFIX, NKX2-3, NMB, NNAT, NOSTRIN, NR2F2, NRG1, NRIP3, NUCB2, NUP155, OAS1, OASL, ODC1, OLFML1, OSMR, PAMR1, PARM1, PARP12, PAX9, PBX1, PCDH17, PDIA5, PDK4, PDPN, PEG3, PENK, PGAM2, PGM5, PHLDB2, PITX2, PKIA, PLA2G7, PLAC9, PLAGL1, PLAU, PLAUR, PLEK2, PLK1, PLN, PLPP3, POSTN, PPARG, PPL, PPP1R1A, PPP1R3C, PRNP, PRSS3, PSCA, PTGS2, PTHLH, PTK7, PTN, PTPRZ1, PXDN, PYGL, RAC2, RBP1, RBP7, RCAN2, RDH16, RECK, RFC4, RGS20, RGS5, RHCG, RHPN2, RNASE4, RRAGD, RRAS2, RSAD2, S100A7A, SASH1, SCARA5, SCEL, SCG5, SCNN1B, SCRN1, SDC4, SELENBP1, SEMA3C, SERPINA5, SERPINE1, SESN1, SFRP1, SGCG, SH3BGRL2, SHE, SHROOM3, SIM2, SLC16A3, SLC16A6, SLC20A1, SLC24A3, SLC25A4, SLC7A2, SLC7A5, SLC7A8, SLITRK5, SLN, SLURP1, SNAI2, SORBS2, SPAG5, SPARCL1, SPINK5, SPINK7, SPP1, SPRR3, SPRY2, STAT1, STC2, STIL, STN1, SYNGR1, TAP1, TCEAL2, TF, TFRC, TGFBI, TGFBR3, TGM3, THBS4, TLE2, TLR2, TMEM47, TMOD1, TMPRSS11B, TMSB10, TMT1A, TNC, TNFAIP3, TNMD, TNNC2, TNNI2, TOP2A, TP53INP2, TPX2, TRIP10, TRIP13, TSPAN7, TXNIP, UBE2C, UBE2L6, UBL3, WARS1, WDR54, XAF1, XPR1, ZIC2, ZNF114, ZNF415, ZNF423, ZWINT
